Paper: PMC8663959
Gene lists read by software from the paper's tables and supplementary files (Rummagene). Names were converted to human gene symbols, whatever the organism studied; row order is not kept.

Column: main.nxml--Name; mmc1.docx-1-Name
Caption: which 101 were statistically significantly upregulated (Supplementary Tables 1) and 63 were downregulated (Supplementary **Table 2**)  Proteins upregulated or downregulated more than two-fold after treatment with 1 ​μM terbutaline for 96 ​hTPT1RPS21SLC2A5NUDT9SLC12A7NHP2SRP14CD55PPP1CAMRPL44SRRM1BCKDKNDUFB10PRAMEF20TUBA1CCALM3S100A6RPLP1ANKRD2STMN1COX17MYBPHFAM234APFN2ATP6V1C1CADTNNT3MELTFMYH3MYL4MYH7MYLPF
Genes (32): MYL4 MYH3 FAM234A SLC2A5 MRPL44 RPS21 BCKDK COX17 TUBA1C CAD S100A6 SRRM1 RPLP1 NDUFB10 MYBPH PFN2 CALM3 MELTF PPP1CA PRAMEF20 TPT1 NHP2 MYH7 CD55 SLC12A7 NUDT9 STMN1 ATP6V1C1 MYL11 ANKRD2 SRP14 TNNT3

Column: mmc1.docx-2-Name
Caption: Multimedia component 1
Genes (101): TMX3 NHP2 NDUFA10 RPS21 ERMP1 DNAJB11 MRPL47 SLC25A6 GANAB SLC2A5 MRPL44 TOP1 ARL8B RDH5 SRPRB NUDT9 ATP13A1 APMAP NDUFB10 CACYBP APOE GNS EPHX1 SEC24D SLC12A7 PPIB DECR1 COLGALT1 P4HB LETM1 CD55 PPP1CA ACOT9 PITRM1 NUCB1 LMNB2 SLC25A3 PIGT PLS3 LACTB UQCC1 ACAD9 ANPEP BSG BUB3 ATP5F1C PTGFRN COQ5 ATP1A1 ACAA1 HMGA1 CTNNB1 IDH3G PLOD3 NCLN LRPPRC CLTA AFG3L2 LMNB1 SAFB TIMM44 COPZ2 MAOA SQOR SRRM1 COL5A2 HSPA9 ATAD3A FDXR LRP1 ACADVL BCKDK FBLN1 GAA CS STX4 STEAP3 PDHA1 SRP14 CRELD1 TOR1AIP1 NDUFS1 PCCA CISD1 RHOG MRPL15 ME2 COL5A1 NNT NDUFV1 H1-2 OGDH HSPD1 RAB7A CAVIN1 TPT1 ECI2 MFN2 ACSL1 MME GPX8

Column: mmc1.docx-3-Name
Caption: Multimedia component 1
Genes (62): PFN2 MYH7 LYPLA1 FDPS KLHL41 SDCBP MINPP1 PGD PRAMEF20 UBA1 CAP2 FHL1 PSMB1 NACA ANKRD1 LARP4 PROCR LMO7 TPM2 HRC S100A6 ANKRD2 RPS23 MYL6B ATP6V1C1 COX17 MAPRE3 HSPB2 CAD NES CYRIA DPP3 FAM234A PSMB6 GNAI1 CASQ2 PPA1 KLC1 RPLP1 TNNT3 MYL11 SPATS2L MYL3 STMN1 UNC45B CALM3 SRL SERBP1 TNNI1 NQO1 MYBPH TNNC1 VARS1 CRYAB MYL4 MYH3 CAPNS1 TPM1 TNNT2 JPH2 TUBA1C MELTF
